Source: Rummagene, which extracts columns of genes from supplementary tables. Genes are given as human symbols even where the study used another organism, and not in the table's order.

Genes (7): AKT1 BCL2 CASP3 EGFR ERBB2 IL6 TNF
Column: main.nxml-Table_1-Target_gene

Genes (19): AKT1 ALB BCL2 CASP3 CASP9 CCND1 CDK4 CTNNB1 EGFR ERBB2 GSK3B HSP90AA1 IL6 MMP9 MTOR PARP1 PIK3CA SRC TNF
Column: main.nxml-Table_2-name

Genes (188): ABCA3 ABCB1 ABCB6 ABCC1 ABCC10 ABCC3 ABCG2 ABL1 AFDN ANXA2 ARHGEF1 ASRGL1 ASXL1 ASXL2 ATM ATN1 BAALC BCL2 BCL3 BCR BIRC5 BRD4 CALM1 CALM2 CALM3 CASP1 CBFA2T3 CBFB CCDC28A CCR7 CD19 CD33 CD34 CD38 CD6 CD82 CEBPA CEBPZ CES2 CNTFR CPOX CREBBP CSF1R CSF2 CSF3 CSF3R CTSL CXCR4 CXXC5 DDX10 DEK DERL1 DNMT3A DNMT3B EBF3 EBP EFS EIF4A1 EIF4A2 EIF4E ELANE ERCC2 ERG ETV6 FANCB FAS FLT3 FUS GATA1 GATA2 GATA4 GATM GLI1 GLIS2 GSN GSTM1 HDAC1 HOXD10 HPGDS IDH1 IDH2 IDO1 IFNG IGFBP7 IKZF1 IL17D IL2 IL27 IL2RG IL3 IL3RA IL6 ITGAL JAK2 KAT6A KAT6B KCNH2 KIT KLRC4-KLRK1 KLRK1 KMT2A KRAS LOC102724594 LRP1 MAPK3 MARCKSL1 MDM2 MDM4 MECOM MEF2C MLLT10 MLLT11 MME MN1 MNX1 MPO MSH3 MT-ATP6 MT-ND3 MT3 MTTP MVP MYH11 NCAM1 NCOA2 NEO1 NOM1 NPM1 NRAS NSD1 NTRK1 NUP214 NUP98 OPN1LW PAFAH1B1 PAG1 PCBP4 PDCD6 PICALM PIM2 PLCB4 PML PRAME PRDM16 PSIP1 PTP4A2 PTPN11 PTPRA RARA RARRES2 RHEBL1 RPSA RTEL1 RUNX1 RUNX1T1 RUNX3 SALL4 SBDS SCT SEPTIN6 SETBP1 SF3B1 SLC25A1 SNAP91 SOCS2 SRSF2 STAT3 TBC1D9 TBX22 TERF1 TET2 TFPI2 TGFB1 THPO TLR2 TLR4 TP53 TRPV2 U2AF1 USP10 VEGFA VEGFC WLS WT1 XIAP YWHAE ZNF296 ZNF382
Column: mmc1.xlsx-disgenet-Gene

Genes (96): ABL1 ACHE ADAMTS5 AKR1B1 AKR1C1 AKT1 ALOX5 ALPG ALPL AOC3 APEX1 AURKA AURKB BACE1 BCL2 BRAF CA1 CA12 CA13 CA14 CA2 CA4 CA5A CA5B CA6 CA7 CA9 CBR1 CHRM1 CISD1 COMT CSNK1A1 CSNK1D CSNK2A1 CTSL CTSV CYP1A2 DAO EGFR ELANE EPHB4 ERBB2 ESR2 F2 FGR FLT4 GPR35 GRK6 GSK3B GSR HCK HMGCR HSD17B3 HSP90AA1 HSPA1A HTR2B IGF1R INSR KCNA3 KCNMA1 KDR LYN MAOA MAOB MAP3K8 MB MCL1 MET MMP9 MTOR NAT1 NEK2 NOX4 NUAK1 PARP1 PDGFRB PI4KB PIK3CA PIK3CB PIK3CD PIK3CG PLAA PLEC PLK1 PLK4 PTK2 PTPN1 PTPRC RET SQLE SRC TDP1 TEK TYMS TYR XDH
Column: mmc1.xlsx-swisstargetprediction-Unnamed_1

Genes (7): CASP3 CASP9 CAT CYCS IL6 SOD2 TNF
Column: mmc1.xlsx-CTDBASE-BAX

Genes (95): ABL1 ACHE AKT1 ALB ALK ALOX12 ALOX15 ALOX5 APEX1 AURKA AURKB BACE1 BAX BCL2 BRAF CA1 CA2 CASP3 CASP9 CAT CBR1 CDC42 CHAT COG2 CPSF3 CSNK1A1 CSNK2A1 CTNNB1 CTSL CYCS CYP1A2 EGFR EIF2S1 ELANE EPHB4 ERBB2 ESR2 F2 FGR FLI1 FLT4 GSK3B GSR HCK HMGCR HSP90AA1 HSPA1A IFNGR1 IGF1R IL6 INSR KDR LDHB LTF LYN MAP3K8 MATK MB MCL1 MET MKI67 MMP9 MTOR NAT1 NEK2 NOX4 NUAK1 PARP1 PDGFRB PDLIM1 PIK3CA PIK3CB PIK3CD PIK3CG PLEC PLK1 PTK2 PTPN1 PTPRC RBP4 RCHY1 RET RNF8 SERPINC1 SOD2 SRC TASP1 TEK TNF TOP2A TPSB2 TST TYMS TYR XDH
Column: mmc1.xlsx-interaction-interaction_gene

Paper: PMC11334658
